Gene lists read by software from the paper's tables and supplementary files (Rummagene). Names were converted to human gene symbols, whatever the organism studied; row order is not kept.

Genes (321): ABCA1, ABHD17B, ABI3, ACBD4, ACER2, ACOD1, ADAR, AGPAT1, ALDH1L2, AMOT, ANKFY1, ANKMY2, ANKRD22, ANKRD37, AP1S3, ARAP2, AREG, ARHGEF3, ARID5A, ARL5B, ARRDC3, ASAP3, ATAD1, ATAD2, ATP13A3, B3GNT5, BATF2, BCL2L14, BID, BLTP1, BMAL1, BRCA1, C2CD3, CAMK2D, CASP1, CASP10, CASP14, CCDC146, CCDC6, CCDC85B, CCL2, CCL3L1, CCL4, CCL8, CCR2, CCR5, CCRL2, CD274, CD38, CDH23, CDHR4, CEP152, CEP44, CGAS, CH25H, CHD1, CHSY1, CMPK2, CNIH4, CNNM4, CNP, CXCL10, CYP27B1, CYP2D6, DAPP1, DAXX, DBF4, DCP1B, DDX60, DHX58, DNAJA1, DNAJB4, DNAJC13, DTD1, DTX3L, DUOXA1, DUSP5, DYNLL1, EDN1, EHD4, EIF2AK2, EIF4EBP2, ELF1, ENTPD7, ESRP1, ETV7, EVI2B, FABP3, FAM111B, FBP1, FBXO32, FBXO8, FGFR1OP2, FGL2, FYCO1, GBP1, GBP2, GBP4, GBP5, GBP6, GCK, GFPT1, GIMAP8, GLI1, GMPR, GNG11, GPATCH8, GPRC5A, HAVCR2, HBEGF, HERC5, HERC6, HES4, HSH2D, IDO1, IFI44, IFI44L, IFIT1, IFIT2, IFIT3, IFIT5, IFITM1, IFNB1, IL10, IL15, IL15RA, IL1B, IL7R, INPP1, IP6K1, IRF1, IRF2, IRF7, ISG15, ISG20, IVNS1ABP, JADE2, JAG1, JAK2, KBTBD7, KCNE3, KCTD13, KCTD17, KHNYN, KIAA0232, LGALS9, LMAN2L, LMO2, LMO4, LPAR6, LRP8, MACO1, MAEA, MARCHF5, MASTL, MCL1, MCOLN3, MGLL, MKNK2, MNDA, MORC3, MUC20, MX1, MX2, MXD1, MYBPC3, NAMPT, NBN, NDUFAF3, NFKBIA, NHERF4, NMI, NPBWR1, NPFF, NRROS, NSD3, NT5C3A, NUB1, NXPE3, OAS1, OAS2, OSBPL7, PANX1, PARP11, PARP12, PARP14, PARP9, PDE12, PDE4B, PELP1, PHKA2, PHLDA1, PHLPP1, PHRF1, PIK3CD, PLAC8, PLEKHA4, PLEKHF1, PMAIP1, PML, PNPT1, POGLUT3, PPA1, PPBP, PPM1D, PPP1R15A, PPP2R2A, PRDM1, PRRG4, PSD, PSMB8, PTPN13, PXK, RALGDS, RASAL2, RASGEF1B, RBBP6, RELCH, RETREG1, RFX5, RGL1, RGS14, RHOH, RHPN2, RICTOR, RIGI, RIN2, RLF, RNASEH2B, RNF152, RNF19A, RPA1, RUBCN, S100A6, SAMD9, SAMHD1, SAT1, SDF2L1, SECISBP2, SEMA4A, SEMA4D, SENP3, SERTAD1, SETX, SIPA1L1, SLC16A3, SLC22A15, SLC25A28, SLC2A6, SLC39A12, SLC71A2, SLFN11, SMAD9, SNX16, SOCS1, SOX4, SP110, SP140, SPAST, STARD3, STAT1, STAT2, STN1, STX11, STXBP1, SYDE2, SZT2, TAGAP, TAP2, TBXAS1, TCF4, TDRD7, TEC, TENT2, TENT4B, TENT5A, TERF2IP, TGFBR3, TIMD4, TIPARP, TLK2, TLR3, TLR7, TMEM101, TMEM140, TNF, TNFAIP3, TNFAIP6, TNFSF10, TNFSF13B, TOR3A, TP53INP1, TRAFD1, TREX1, TRIB3, TRIM14, TRIM21, TRIM26, TSPAN13, TUT7, UBA7, UBALD1, UBE2L6, USP18, USP25, VCAM1, WASHC4, WDR45, XAF1, ZBP1, ZC3H12C, ZC3HAV1, ZCCHC2, ZCWPW1, ZDHHC8, ZFP62, ZNF212, ZNF598, ZNF618, ZNF793, ZNFX1
Column: pone.0091918.s009.xls-Genes_LV_vs__Mock-uniprot_genename
Caption: total of 446 differentially expressed genes were identified between the mock-infected and LV-infected PAMs (**Table S2**)  Genes, isoforms, TSSs and promoter usage showing differential expression in the LV vs. mock, Lena vs. mock and LV vs. Lena comparisons. Genes_Mock_vs_LV: differentially expressed genes between the LV and mock infections; Genes_Mock_vs_Lena: differentially expressed genes between the Lena and mock infections; Genes_LV_vs_Lena: differentially expressed genes between the LV and Lena infections. Isoforms_Mock_vs_LV: differentially expressed isoforms between the LV and mock infections; Isoforms_Mock_vs_Lena: differentially expressed isoforms between the Lena and mock infections; Isoforms_LV_vs_Lena: differentially expressed isoforms between the LV and Lena infections. TSS_Mock_vs_LV: differentially expressed TSSs between the LV and mock infections; TSS_Mock_vs_Lena: differentially expressed TSSs between the Lena and mock infections; TSS_LV_vs_Lena: differentially expressed TSSs between the LV and Lena infections. Promoters_Mock_vs_LV: differentially used promoters between the LV and mock infections; Promoter_Mock_vs_Lena: differentially used promoters between the Lena and mock infections; Promoter_LV_vs_Lena: differentially used promoters between the LV and Lena infections. Each page is composed of 7 columns: test_id, gene_id, gene, gene-map, locus, sample_1, sample_2, status, value_1, value_2, log2.fold_change, test_stat, p_value, q_value and significant.(XLS)  Click here for additional data file

Genes (355): ABCA1, ABHD17B, ABI3, ACBD4, ACER2, ACOD1, ADAR, AGPAT1, ALDH1L2, AMOT, ANKFY1, ANKMY2, ANKRD22, ANKRD37, AP1S3, ARAP2, AREG, ARG1, ARHGAP6, ARHGEF3, ARID5A, ARL5B, ARRDC3, ASAP3, ATAD1, ATAD2, ATP13A3, B3GNT5, BATF2, BCL2L14, BID, BLTP1, BMAL1, C2CD3, CAMK2D, CASP1, CASP10, CASP14, CCDC146, CCDC6, CCDC85B, CCL2, CCL3L1, CCL4, CCL8, CCR2, CCR5, CCRL2, CD274, CD38, CD5, CDH23, CDHR4, CEMIP2, CEP152, CEP44, CGAS, CH25H, CHD1, CHSY1, CLEC14A, CMPK2, CNIH4, CNNM4, CNP, CXCL10, CYP27B1, CYP2D6, DAPP1, DAXX, DBF4, DCP1B, DDX60, DHX58, DNAJA1, DNAJB4, DNAJC13, DNTT, DTD1, DTX3L, DUOXA1, DUSP5, DYNLL1, EDN1, EHD4, EIF2AK2, EIF4EBP2, ELF1, ENTPD7, ESRP1, ETV7, EVI2B, EVL, FABP3, FAM111B, FBP1, FBXO32, FBXO8, FGFR1OP2, FGL2, FUNDC1, FXYD6, FYCO1, GBP1, GBP2, GBP4, GBP5, GBP6, GCK, GFPT1, GIMAP8, GLI1, GMPR, GNG11, GPATCH8, GPRC5A, GPX3, H1-3, HAVCR2, HBEGF, HERC5, HERC6, HES4, HSF4, HSH2D, IDO1, IFI44, IFI44L, IFIH1, IFIT1, IFIT2, IFIT3, IFIT5, IFITM1, IL10, IL15, IL15RA, IL1B, IL27, IL7R, INPP1, IP6K1, IRAK2, IRF1, IRF2, IRF7, ISG15, ISG20, ITGA3, ITSN1, IVNS1ABP, JADE2, JAG1, JAK2, KBTBD7, KCNE3, KCTD13, KCTD17, KHNYN, KIAA0232, LGALS9, LMAN2L, LMO2, LMO4, LPAR6, LRP8, MACO1, MAEA, MAFB, MAP3K8, MARCHF5, MASTL, MCL1, MCOLN3, MGAT3, MGLL, MKNK2, MNDA, MORC3, MUC20, MX1, MX2, MXD1, MYBPC3, NAMPT, NBN, NDUFAF3, NFKBIA, NFKBIZ, NHERF4, NMI, NPBWR1, NPFF, NRROS, NSD3, NT5C3A, NUB1, NXPE3, OAS1, OAS2, OSBPL7, PANX1, PARP11, PARP12, PARP14, PARP9, PDE12, PDE4B, PELP1, PHKA2, PHLDA1, PHLPP1, PHRF1, PIK3CD, PIK3R1, PIM1, PIM3, PLAC8, PLEKHA4, PLEKHF1, PMAIP1, PML, PNPT1, POGLUT3, PPA1, PPBP, PPM1D, PPP1R15A, PPP2R2A, PRDM1, PRRG4, PSD, PSMB8, PTPN13, PXK, PYCARD, RALGDS, RASAL2, RASGEF1B, RBBP6, RELCH, RELT, RETREG1, RFX5, RGL1, RGS14, RHOH, RHPN2, RICTOR, RIGI, RIN2, RLF, RNASEH2B, RNASEL, RND1, RNF152, RNF19A, RNF213, RPA1, RUBCN, S100A6, SAMD9, SAMHD1, SAT1, SDF2L1, SECISBP2, SEMA4A, SEMA4D, SENP3, SEPTIN5, SERTAD1, SETX, SIPA1L1, SLAMF7, SLC16A3, SLC22A15, SLC25A28, SLC2A6, SLC38A2, SLC39A12, SLC71A2, SLFN11, SMAD9, SNX16, SOCS1, SOX4, SP110, SP140, SPAST, STARD3, STAT1, STAT2, STN1, STX11, STXBP1, SYDE2, SZT2, TAGAP, TBXAS1, TCF4, TDRD7, TEC, TENT2, TENT4B, TENT5A, TERF2IP, TGFBR3, TIMD4, TIPARP, TLK2, TLR3, TLR7, TMEM101, TMEM140, TNF, TNFAIP3, TNFAIP6, TNFSF10, TNFSF13B, TNS1, TOR3A, TP53INP1, TRAFD1, TREX1, TRIB3, TRIM14, TRIM21, TRIM25, TRIM26, TRIM5, TRIM6, TSPAN13, TUT7, UBA7, UBALD1, UBE2L6, USP18, USP25, VCAM1, VCPIP1, WASHC4, WDR45, XAF1, ZBP1, ZC3H12C, ZC3HAV1, ZCCHC2, ZCWPW1, ZDHHC8, ZFP62, ZNF212, ZNF598, ZNF618, ZNF793, ZNFX1
Column: pone.0091918.s009.xls-Genes_LV_vs__Mock-external_gene_id

Genes (106): ACOD1, ADAR, AP1S3, ASAP3, ASH2L, BATF2, BCL2L14, CASP14, CCL2, CCL4, CCL8, CCR5, CCRL2, CD274, CGAS, CMPK2, CNP, COMMD2, CXCL10, CXCL8, DDX60, DHX58, DTX3L, DUSP5, EDN1, EIF2AK2, ETV7, GBP1, GBP2, GBP4, GBP6, GMPR, HAVCR2, HERC5, HERC6, HES4, HSPB1, IFI44, IFI44L, IFIT1, IFIT2, IFIT3, IFIT5, IFITM1, IL15RA, IL7R, IRF7, ISG15, ISG20, JADE2, JAG1, LRP5, LRR1, MASTL, MNDA, MRPL32, MX1, MX2, NT5C3A, OAS1, OAS2, OIT3, PA2G4, PARP14, PARP9, PDE12, PDE4B, PELP1, PIK3CD, PLAC8, PLGRKT, PML, POGLUT3, PPBP, RASGRP3, RHPN2, RIGI, RIN2, RPL31, RPS23, SAMD9, SAMHD1, SEMA4A, SETX, SLFN11, SOCS1, TAGAP, TENT4B, TMEM140, TMEM167A, TNF, TNFSF10, TOR3A, TRIM21, UBA7, UBE2L6, USP18, XAF1, ZBED5, ZBP1, ZC3H12C, ZDHHC17, ZFP62, ZNF598, ZNF793, ZNFX1
Column: pone.0091918.s009.xls-Genes_Lena_vs_Mock-uniprot_genename

Genes (117): ACADVL, ACOD1, ADAR, AP1S3, ASAP3, ASH2L, BATF2, BCL2L14, CASP14, CCL2, CCL4, CCL8, CCR5, CCRL2, CD274, CGAS, CLEC14A, CMPK2, CNP, COMMD2, CXCL10, CXCL8, DDX60, DHX58, DTX3L, DUSP5, EDN1, EIF2AK2, ETV7, EVL, GBP1, GBP2, GBP4, GBP6, GMPR, HAVCR2, HERC5, HERC6, HES4, HSPB1, IFI44, IFI44L, IFIH1, IFIT1, IFIT2, IFIT3, IFIT5, IFITM1, IL15RA, IL27, IL7R, IRF7, ISG15, ISG20, JADE2, JAG1, LRP5, LRR1, MAP3K8, MASTL, MNDA, MRPL32, MX1, MX2, NT5C3A, OAS1, OAS2, OIT3, PA2G4, PARP14, PARP9, PDE12, PDE4B, PELP1, PIK3CD, PIM3, PLAC8, PLGRKT, PML, POGLUT3, PPBP, PRPSAP2, RASGRP3, RHPN2, RIGI, RIN2, RNASEL, RNF213, RPL31, RPS23, SAMD9, SAMHD1, SEMA4A, SETX, SLFN11, SOCS1, TAGAP, TENT4B, TMEM140, TMEM167A, TNF, TNFSF10, TOR3A, TRIM21, UBA7, UBE2L6, USP18, VCPIP1, XAF1, ZBED5, ZBP1, ZC3H12C, ZDHHC17, ZFP62, ZNF598, ZNF793, ZNFX1
Column: pone.0091918.s009.xls-Genes_Lena_vs_Mock-external_gene_id

Genes (167): ABCB1, ABHD17B, ACADVL, ACER2, ACOD1, ADAR, AMOT, ANKMY2, ANKRD37, AP1S3, ARAP2, AREG, ARHGAP23, ARHGEF3, ARL5B, ARRDC3, ASAP3, ASPHD2, ATAD1, BATF2, BID, BLTP1, CCL8, CCR5, CCRL2, CD274, CD38, CDC23, CDHR4, CEP152, CEP350, CEP44, CGAS, CMPK2, COPS7A, CPB2, CXCL10, CXCL2, CXCL8, DBF4, DDX60, DHX58, DTX3L, DUSP5, EDN1, EMB, ERCC1, ETV7, FABP3, FAM111B, FGFR1OP2, GBP1, GBP2, GBP4, GBP5, GBP6, GLS, GMPR, GNB1L, GNPDA2, H2AZ1, HERC5, HERC6, HES4, HSH2D, IDO1, IFI44, IFIT1, IFIT2, IFIT3, IFIT5, IL15, IL7R, IRF1, IRF7, ISG15, ISG20, JAK2, KBTBD7, KLHDC8B, KLHL8, LETM2, LMO2, LPAR6, MIER1, MNDA, MORC3, MREG, MUC19, MX1, MXD1, MYBPC3, NAMPT, NBAS, NBN, NDUFAF3, NT5C3A, NXPE3, OAS1, OAS2, PA2G4, PANX1, PARP11, PARP14, PARP9, PDCD4, PDE12, PDE4B, PHLDA2, PHLPP1, PIGV, PLEKHA4, PMAIP1, PNPT1, PPM1D, PPP1R15A, PPP2R2A, PSD, PTPN13, RHPN2, RICTOR, RIGI, RIOK2, RLF, ROMO1, RPL22, RPL31, RPL9, SAMD9, SAT1, SETX, SIPA1L1, SLC25A40, SLC39A12, SLFN11, SOCS1, SOCS2, STX11, STX1B, SYTL2, TAP2, TAX1BP3, TEC, TENT2, TENT4B, TLR4, TLR7, TNF, TNFSF10, TOB1, TOR3A, TRIM21, TRIM26, TSPAN13, TUT7, UBA7, UBALD1, USP18, VCPIP1, VHLL, WNT4, ZBP1, ZC3H12C, ZCWPW1, ZNF618, ZNFX1, ZUP1
Column: pone.0091918.s009.xls-Genes_LV_vs_Lena-uniprot_genename

Genes (179): ABHD17B, ACADVL, ACER2, ACOD1, ADAR, AMOT, ANKMY2, ANKRD37, AP1S3, ARAP2, AREG, ARHGAP23, ARHGAP6, ARHGEF3, ARL4A, ARL5B, ARRDC3, ASAP3, ASPHD2, ATAD1, BATF2, BID, BLTP1, CCL8, CCR5, CCRL2, CD274, CD38, CDC23, CDHR4, CEP152, CEP350, CEP44, CGAS, CMPK2, COPS7A, CPB2, CXCL10, CXCL2, CXCL8, DBF4, DDX60, DHX58, DTX3L, DUSP5, EDN1, EIF2AK2, EMB, ERCC1, ETV7, FABP3, FAM111B, FGFR1OP2, FXYD6, GBP1, GBP2, GBP4, GBP5, GBP6, GLS, GMPR, GNB1L, GNPDA2, GPX3, H2AZ1, HERC5, HERC6, HES4, HSH2D, IDO1, IFI44, IFIH1, IFIT1, IFIT2, IFIT3, IFIT5, IL15, IL7R, IRF1, IRF7, ISG15, ISG20, JAK2, KBTBD7, KLHDC8B, KLHL8, LDLR, LETM2, LMO2, LPAR6, MEFV, MIER1, MNDA, MORC3, MREG, MUC19, MX1, MXD1, MYBPC3, NAMPT, NBAS, NBN, NDUFAF3, NFKBIZ, NT5C3A, NXPE3, OAS1, OAS2, PA2G4, PANX1, PARP11, PARP14, PARP9, PDCD4, PDE12, PDE4B, PHLDA2, PHLPP1, PIGV, PIM3, PLEKHA4, PMAIP1, PNPT1, PPM1D, PPP1R15A, PPP2R2A, PSD, PTPN13, RHPN2, RICTOR, RIGI, RIOK2, RLF, RNASEL, RNF213, ROMO1, RPL22, RPL31, RPL9, SAMD9, SAT1, SETX, SIPA1L1, SLC25A40, SLC39A12, SLFN11, SOCS1, SOCS2, STAT1, STX11, STX1B, SYTL2, TAX1BP3, TEC, TENT2, TENT4B, TLR4, TLR7, TNF, TNFSF10, TOB1, TOR3A, TRIM21, TRIM26, TRIM5, TSPAN13, TUT7, UBA7, UBALD1, USP18, VCPIP1, VHLL, WNT4, ZBP1, ZC3H12C, ZCWPW1, ZNF618, ZNFX1, ZUP1
Column: pone.0091918.s009.xls-Genes_LV_vs_Lena-external_gene_id

Genes (102): ACER2, ACOD1, ARHGEF3, ARL5B, ARRDC3, ASAP3, ATAD1, BATF2, BID, CASP14, CCL2, CCL4, CCL8, CCR5, CCRL2, CGAS, CHSY1, CLEC14A, CMPK2, CNIH4, CSRNP1, CXCL10, DAPP1, DHX58, DNAJA1, DNAJC13, DTX3L, DUSP5, EDN1, EIF2AK2, ETV7, EVL, FABP3, GADD45B, GBP1, GIMAP8, GK5, GMPR, HBEGF, HERC5, HERC6, HES4, IDO1, IFI44, IFIT1, IFIT2, IFIT3, IFIT5, IRF1, ISG15, ISG20, JADE2, JAG1, LDLR, LMO2, MXD1, MYL6, NUB1, PANX1, PARP11, PARP12, PDE4B, PELP1, PIM1, PIM3, PLK2, PMAIP1, PNPT1, POGLUT3, PPBP, RSAD2, RUBCN, SERPINB2, SERTAD1, SETX, SLFN11, SNU13, SOCS1, STAT2, STK17A, STX11, TENT4B, TENT5A, TENT5C, TIPARP, TLK2, TMEM156, TNF, TNFSF10, TNFSF13B, TOB1, TOR3A, TRANK1, TRIM26, TRIM5, TSPAN13, UBE2L6, VCPIP1, WASHC4, XAF1, ZC3H12C, ZNFX1
Column: pone.0091918.s009.xls-Isoforms_LV_vs_Mock-gene

Genes (19): CCL8, CCR5, CXCL10, CXCL8, EDN1, HES4, IFIT1, IFIT2, IFIT3, PPBP, RPL31, RSAD2, SERPINB2, SLFN11, SOCS1, TNF, TNFSF10, TRANK1, ZNFX1
Column: pone.0091918.s009.xls-Isoforms_Lena_vs_Mock-gene

Genes (14): ACADVL, ARL5B, CCR5, CXCL8, EDN1, IDO1, JAG1, MXD1, RPL31, RPLP1, RUBCN, TNF, TNFSF10, TSPAN13
Column: pone.0091918.s009.xls-Isoforms_LV_vs_Lena-gene

Genes (132): ABHD17B, ACOD1, ADAR, ADM, AMOT, ARHGEF3, ARRDC3, ASAP3, ATAD1, BATF2, BID, BLTP1, CASP14, CCL2, CCL4, CCL8, CCR5, CCRL2, CGAS, CHSY1, CLEC14A, CMPK2, CNIH4, CSRNP1, CXCL10, DAPP1, DAXX, DBF4, DHX58, DNAJA1, DNAJC13, DTX3L, DUSP5, EDN1, ETV7, EVL, FABP3, GADD45B, GIMAP8, GMPR, HBEGF, HERC5, HERC6, HES4, HSH2D, IDO1, IFI44, IFI44L, IFIH1, IFIT1, IFIT2, IFIT3, IFIT5, IL15RA, IRF1, ISG15, ISG20, ITSN1, JADE2, JAG1, KHNYN, LDLR, LMO2, MNDA, MORC3, MXD1, MYL6, NBN, NUB1, NXPE3, OAS2, OSBPL7, PANX1, PARP11, PARP12, PDE12, PDE4B, PELP1, PIM1, PIM3, PLK2, PMAIP1, PML, PNPT1, PPA1, PPBP, RALGDS, RBBP6, RHPN2, RICTOR, RLF, RSAD2, RUBCN, SAMHD1, SERPINB2, SERTAD1, SETX, SLC22A15, SLC25A28, SLFN11, SMAD3, SNU13, SOCS1, SPAST, STAT2, STK17A, STX11, TAGAP, TDRD7, TENT4B, TENT5A, TIPARP, TLK2, TNF, TNFSF10, TNFSF13B, TOB1, TOR3A, TRANK1, TRIM21, TRIM26, TRIM5, TSPAN13, UBE2L6, VCPIP1, WASHC4, XAF1, ZBP1, ZC3H12C, ZCCHC2, ZNF598, ZNFX1
Column: pone.0091918.s009.xls-TSS_LV_vs_Mock-gene

Genes (32): ABHD16A, ADAR, ASAP3, BATF2, CCL8, CCR5, CCRL2, CXCL10, CXCL8, EDN1, HERC5, HES4, IFIH1, IFIT1, IFIT2, IFIT3, JAG1, MNDA, PPBP, RHPN2, RPL31, RSAD2, SERPINB2, SLFN11, SOCS1, TENT4B, TNF, TNFSF10, TRANK1, VCPIP1, XAF1, ZNFX1
Column: pone.0091918.s009.xls-TSS_Lena_vs_Mock-gene

Genes (20): ABHD16A, ACADVL, ACOD1, ASAP3, BLTP1, CCR5, CXCL8, EDN1, IDO1, IFIH1, JAG1, PLK2, RHPN2, RPL31, RPLP1, TNF, TNFSF10, TSPAN13, VCPIP1, ZC3H12C
Column: pone.0091918.s009.xls-TSS_LV_vs_Lena-gene

Genes (11): DHDDS, GHR, MYO10, PGLYRP2, RABIF, SLC22A15, SLC9A1, VAMP8, WDR48, ZNF436, ZNF77
Column: pone.0091918.s009.xls-Promoter_LV_vs_Mock-gene

Genes (5): CHD1, KCTD1, NUP107, PLCL2, SCAP
Column: pone.0091918.s009.xls-Promoter_Lena_vs_Mock-gene

Paper: PMC3958415
